Paper: PMC12373796
Source: Rummagene, which extracts columns of genes from supplementary tables. Genes are given as human symbols even where the study used another organism, and not in the table's order.

Column: 44319_2025_Article_504.nxml-Table_1-Gen
Genes (31): CTLA4, DCAF12L1, DCAF12L2, DCAF8L2, DOCK5, DOCK8, FBXW10, FBXW7, GNB1L, IFT80, KIF21A, LRRK2, LYST, NBEAL1, NSMAF, NUP214, PIK3R4, PRKACA, PRKACB, PRKACG, STXBP2, TLE6, TNFRSF1B, TTC7A, VPS11, VPS8, WDFY3, WDR46, WDR87, WDR88, WDR97
